Paper: PMC5872060
Gene lists read by software from the paper's tables and supplementary files (Rummagene). Names were converted to human gene symbols, whatever the organism studied; row order is not kept.

Column: biosensors-08-00012.nxml--Glucose_Solution
Caption: to be measured by the sensor was made with various concentrations, as shown in **Table 2**  Concentrations of the glucose solutionsC1C2C3C4C5C6C7C8C9C10
Genes (8): C12orf57, C2, C3, C4A, C5, C6, C7, C9
